Gene lists read by software from the paper's tables and supplementary files (Rummagene). Names were converted to human gene symbols, whatever the organism studied; row order is not kept.

Genes (112): AAMDC, ABCA7, ACAP1, ACOD1, ACSL1, ACVR1B, ADD3, AGTR1, AGTRAP, AIF1, AK4, AMIGO2, AMOT, ANKRD1, ANXA3, APH1B, APOL1, APOL3, ARHGAP27, ARNT2, AVIL, B3GALNT1, B4GALT1, B4GALT5, BATF, BBS12, BCL2L11, BMF, BRSK1, BRWD3, C3AR1, CARD16, CASP1, CAV2, CCL13, CCL2, CCL5, CD14, CD209, CD274, CD37, CD40, CD80, CDC42EP2, CDK6, CDKN1C, CDKN2D, CEMIP, CETP, CFB, CFH, CISH, CLDN7, CLEC6A, CNR2, CREB5, CRISPLD2, CYB5A, DACH1, DENND5A, DLL1, DNAAF1, DOCK4, DUSP10, EBI3, EDN1, EDNRB, ENPP2, EPB41L3, EPB41L5, ERC2, ERRFI1, FCER1G, FES, FGF13, FLT3LG, GADD45B, GBP1, GCSAM, GIMAP5, GLI3, GLUL, GRIK1, H2AC6, HCK, HGF, HLA-E, HLA-G, HNMT, ICAM1, IFIH1, IL12A, IL12RB1, IL15, IL23A, INSIG2, IRF1, IRF4, IRF7, ITGAL, ITK, KLF2, KLF4, LRRK2, MT1F, NFKBIA, NKX3-1, NOD2, NOTCH1, PDGFRA, PTPN2, S100A8
Column: ppat.1005705.s002.xlsx-TLRIFNG_ClueGOResults3_Function-Genes
Caption: terms associated with “inflammatory response”, “defense response”, “cytokine production”, “cell activation” and “cell chemotaxis” (**S2 Table**)  ClueGO analysis of TLR2/L and IFN-γ common genes.(XLSX)  Click here for additional data file

Genes (147): ACOD1, ACVR1B, AGTR1, AGTRAP, AIF1, AK4, AMOT, ANKRD1, ANXA3, APOL3, ARHGAP27, ARNT2, ASAP3, ATP8B3, AVIL, B3GALT4, B4GALT1, BATF, BBS12, BCL2L11, BMF, BRSK1, C3AR1, CASP1, CASP4, CAV2, CCL13, CCL2, CCL5, CCL7, CCL8, CD14, CD209, CD37, CD40, CD69, CD80, CDC42EP2, CDH5, CDK6, CDKN2D, CEBPE, CEMIP, CETP, CFB, CFH, CHN1, CLCA2, CMPK2, CNR2, CREBRF, CTNND2, CTSL, CYB5A, DACH1, DGKG, DIRAS2, DLL1, DNAAF1, DRC4, DUSP10, DYSF, EBI3, EDN1, EDNRB, ELF3, ELOVL3, ENPP4, EPB41L5, ERC2, FCER1G, FES, FGF13, FLT3LG, FOXP4, GAB2, GALNT15, GALNT3, GCH1, GGT5, GIMAP5, GJB2, GK, GLI3, GLUL, GRIK1, H2BC5, HCAR2, HCK, HGF, HLA-E, HLA-F, HLA-G, HNMT, HSPA6, ICAM1, IFIH1, IL10RA, IL12A, IL12RB1, IL13RA1, IL15, IL23A, IL27, IRF1, IRF4, IRF7, ITK, JAK3, JDP2, KCNE5, KLF2, KLF4, LILRB2, LITAF, LMCD1, LTA, MAFB, MAP6, MAPK8IP2, MEFV, MT1F, MT1X, MTF1, MUC1, NCF1, NEDD4, NFKBIA, NKX3-1, NLRP3, NOD2, NOTCH1, NOTCH2, NPFF, P2RX4, PDGFRA, PLAT, PLSCR1, PMAIP1, PRKCE, PTAFR, PTK6, PTPN2, RELA, S100A8, S100A9, SAV1
Column: ppat.1005705.s002.xlsx-TLRIFNG_ClueGOResults3_Function-Unnamed_4

Genes (166): ACOD1, AGTR1, AIF1, AMOT, ANKRD1, APOL3, ARHGAP27, ARNT2, ASAP3, AVIL, B4GALT1, BATF, BCL2L11, BMF, C3AR1, CASP1, CASP4, CASP5, CAV2, CCL13, CCL2, CCL5, CCL7, CCL8, CD14, CD209, CD274, CD37, CD40, CD80, CDC42EP2, CDH5, CDK6, CDKN1C, CDKN2D, CEBPE, CEMIP, CETP, CFH, CHN1, CLIC5, CNR2, CREB5, CRISPLD2, CTSL, CXCL3, CYTIP, DACH1, DLL1, DOCK4, DUSP10, DYSF, EBI3, EDN1, EDNRB, ELF3, ELOVL7, ENPP2, EPB41L3, EPB41L5, EPS8L1, ERRFI1, FCER1G, FES, FGF13, FLT3LG, GAB2, GADD45B, GALNT3, GCH1, GCNT1, GGT5, GIMAP5, GK3, GLI3, GLUL, GRIK1, H3C4, HCAR2, HCK, HGF, HLA-E, HLA-F, HLA-G, ICAM1, IFIH1, IFT57, IL12A, IL12RB1, IL15, IL15RA, IL23A, IL27, IL2RA, IL7, IRF1, IRF7, ITGAL, ITK, JAK3, JDP2, KIR2DL4, KLF2, KLF4, LILRB2, LMCD1, LRRK2, LTA, MAFB, MAGI3, MAPK8IP2, MCC, MCTP1, MEIS3, MT1X, MUC1, MYO1A, NAIP, NAMPT, NCF1, NEDD4, NFE2L2, NFKBIA, NKX3-1, NLRP3, NOD2, NOTCH1, NPFF, P2RX4, P2RY2, P2RY6, PAG1, PANX1, PARD3, PDGFRA, PMAIP1, PRKCE, PRLR, PSRC1, PTGER3, PTGER4, PTGES, PTGS2, PTK2B, PTK6, PTPN2, PTPRU, RAB27A, RAPGEF2, RCSD1, RELA, RHOBTB3, RIPK2, RIPK3, RUNX3, S100A12, S100A8, S100A9, SAA1, SBNO2, SLC7A2, SOCS1, SOD2, STAT5A, TCF7L1, TEAD4
Column: ppat.1005705.s002.xlsx-TLRIFNG_ClueGOResults3_Function-Unnamed_5

Genes (184): ACOD1, AMOT, ANKRD1, ANXA3, APOL3, ARHGAP27, ARL4C, ASAP3, B4GALT1, B4GALT5, BCL2L11, BMF, C3AR1, CASP1, CASP4, CASP5, CAV2, CCL13, CCL2, CCL5, CCL7, CD14, CD209, CD274, CD37, CD40, CD80, CDC42EP2, CDC42EP4, CDK6, CDKN2D, CEBPE, CEMIP, CFH, CHN1, CISH, CLEC4E, CLEC6A, CTSL, CYB5A, CYTIP, DIRAS2, DLL1, DOCK4, DUSP10, EBI3, EDN1, EDNRB, EPB41L5, ERRFI1, EXOC3L1, F2RL2, FCER1G, FES, FEZ1, FGD3, FGF13, FLT3LG, FOXP4, GAB2, GBP1, GCH1, GCNT1, GGT5, GIMAP5, GLI3, GRIK1, H2AC19, HCAR2, HCK, HGF, HLA-E, HLA-F, HLA-G, HTR7, ICAM1, IFIH1, IL12A, IL12RB1, IL13RA1, IL15, IL15RA, IL23A, IL27, IL2RA, IL7, IRF1, IRF4, IRF7, ITGAL, ITIH1, ITK, JAK3, JDP2, KCNMB3, KLF2, KLF4, KYNU, LILRB2, LMCD1, LRRK2, LTA, MAGI3, MAPK8IP2, MCC, MCTP2, MEFV, MTF1, MUC1, N4BP1, NAIP, NCF1, NEDD4, NFE2L2, NFKBIA, NKX3-1, NLRP3, NOD2, NOTCH1, NOTCH2, NPFF, P2RX4, P2RY2, P2RY6, PAG1, PANX1, PARD3, PDE4B, PDGFRA, PIK3CD, PIK3IP1, PIM1, PLAT, PLSCR1, PMAIP1, PPP3CC, PREX1, PRICKLE2, PRKCE, PRLR, PTGER4, PTGES, PTGS2, PTK2B, PTPN2, RAB27A, RAPGEF2, RELA, RGS14, RHOU, RIPK2, RIPK3, RND1, RUNX2, RUNX3, S100A10, S100A12, S100A8, S100A9, SAA2, SAMSN1, SAV1, SCARF1, SCN1B, SEMA4D, SMARCD3, SOCS1, SOCS3, SOD2, STAT3, STAT5A, STMN3, SYCP2, SYTL3, SYTL4, TESPA1, TFAP2A, TJP2, TLR8, TRIB3, TRIM25, TRPV4, TSC22D3, WNT5A
Column: ppat.1005705.s002.xlsx-TLRIFNG_ClueGOResults3_Function-Unnamed_6

Genes (162): ACOD1, ANXA3, APOL3, ARHGAP27, ARL4C, ASAP3, AVIL, B4GALT1, BMF, C3AR1, CASP1, CASP4, CASP5, CCL13, CCL2, CCL5, CCL7, CCL8, CD14, CD274, CD37, CD40, CD69, CD80, CDC42EP2, CDC42EP4, CDK6, CDKN2D, CEBPE, CEMIP, CFH, CHN1, CLEC4E, CLEC6A, CTSL, CXCL16, DLL1, DOCK4, EBI3, EDN1, EDNRB, EPB41L5, EPS8L1, ERRFI1, EXOC3L1, FCER1G, FEZ1, FGF13, FOXP4, GAB2, GADD45B, GALNT15, GBP5, GCH1, GCSAM, GIMAP5, GJB2, GLI3, GRIK1, H2AC20, HCK, HGF, HLA-E, HLA-F, HLA-G, HNMT, HTR7, ICAM1, IFIH1, IFT57, IL12A, IL12RB1, IL15, IL15RA, IL23A, IL27, IL2RA, INSIG2, IRF1, IRF4, IRF7, ITGAL, JAK3, KL, KLF4, KYNU, LILRB2, LITAF, LRRK2, LTA, MAPK8IP2, MCTP1, MEIS3, MT1F, MUC1, NCF1, NEDD4, NFE2L2, NFKBIA, NKX3-1, NLRP3, NOD2, NOTCH1, P2RX4, P2RY2, P2RY6, PANX1, PARD3, PDCD1LG2, PDE4B, PDGFRA, PIK3CD, PIM1, PLA2G4C, PLAT, PLSCR1, PMAIP1, PPP1R15B, PREX1, PRKCE, PRLR, PTGER3, PTGS2, PTK2B, PTPN2, PTPRK, PTPRU, RAPGEF2, RASGRP4, RELA, RIPK2, RIPK3, RNF19B, RUNX2, S100A10, S100A8, S100A9, SAA1, SCARF1, SCN1B, SEMA4D, SERPINB9, SIPA1L1, SLC26A8, SMPDL3A, SOCS1, SOCS3, SOD2, STAT3, STAT5A, STMN3, SYCP2, SYTL3, SYTL4, TEAD4, TFAP2A, TLR8, TRIB3, TRPV4, TSC22D3, WNT5A, ZC3H12A
Column: ppat.1005705.s002.xlsx-TLRIFNG_ClueGOResults3_Function-Unnamed_7

Genes (143): ACOD1, ARL4C, ASAP3, ATP8B3, B4GALT1, BCL2L11, C3AR1, CASP1, CASP5, CCL2, CCL5, CCL7, CD14, CD274, CD37, CD40, CD80, CDC42EP2, CDC42EP4, CDH5, CDK6, CDKN1C, CEBPE, CEMIP, CFB, CHN1, CISH, CLEC4E, CLEC6A, CLIC5, CXCL1, CXCL3, DIRAS2, DOCK4, EBI3, EDN1, EPS8L1, ERRFI1, FES, FGF13, FNBP1, GBP1, GIMAP5, GK, GLI3, HCAR2, HCK, HGF, HLA-E, HLA-F, HLA-G, HTR7, ICAM1, IL12A, IL12RB1, IL15, IL23A, IL27, IL2RA, IRF1, IRF4, IRF6, IRF7, JAK3, KCNE5, KCNMB3, KL, KLF2, KLF4, LAMA4, LITAF, LRRK2, LTA, MCTP1, MCTP2, MEFV, MSRB2, MT1X, MUC1, NCF4, NFKBIA, NKX3-1, NLRP3, NOD2, NOTCH1, NPFF, PANX1, PARD3, PDGFRA, PIK3CD, PIK3IP1, PLA2G4C, PLAT, PLD1, PLSCR1, PMAIP1, PPP3CC, PREX1, PRKCE, PSRC1, PTGER3, PTGER4, PTGES, PTGS2, PTK2B, PTK6, PTPN2, PTPRK, PTPRU, RAB27A, RELA, RGS14, RIPK2, RIPK3, RPS6KA5, RRAS, RUNX2, S100A10, S100A8, S100A9, SAA1, SAA2, SEMA4D, SERPINB9, SIPA1L1, SLAMF7, SNX18, SOCS1, SOD2, STAT3, STAT5A, SYCP2, TANC1, TCF7L1, TFAP2A, TNNT1, TOP1, TRIB3, TSC22D3, UBE2D1, WAS, WNT5A, ZC3H12A
Column: ppat.1005705.s002.xlsx-TLRIFNG_ClueGOResults3_Function-Unnamed_8

Genes (144): ACOD1, ADGRE1, ARL5B, B4GALT1, BBS12, BCL2L11, BMF, CASP4, CAV2, CCL2, CCL5, CCL7, CCL8, CD14, CD274, CD37, CD40, CD80, CDC42EP2, CDK6, CEBPE, CEMIP, CFH, CHN1, CLEC4E, CLEC6A, CMPK2, CXCL16, DENND3, DOCK4, DUSP10, EBI3, EDN1, EDNRB, EPB41L3, ERC2, ERRFI1, FCER1G, FES, FEZ1, FGD3, FGF13, GAB2, GADD45B, GBP1, GCH1, GIMAP5, GK3, GLI3, HCAR2, HCK, HLA-E, HLA-G, ICAM1, IFIH1, IL12A, IL12RB1, IL15, IL15RA, IL23A, IL27, IL2RA, IL7, IRF1, IRF4, IRF7, ITK, JAK3, KCNMB3, KL, KLF2, KLF4, KLF5, LILRB2, LITAF, LRRK2, LTA, MAFB, MAGI3, MARCKS, MCC, MCTP2, MEFV, MTF1, NAIP, NFE2L2, NFKBIA, NKX3-1, NLRP3, NOD2, NPFF, P2RX4, PARD3, PDGFRA, PIK3IP1, PLAT, PLSCR1, PMAIP1, PREX1, PRKCE, PRLR, PTGER4, PTGES, PTGS2, PTK2B, PTK6, PTPN2, RAB27A, RAPGEF2, RASGRP4, RELA, RGS14, RGS16, RHEBL1, RIPK2, RIPK3, RND1, RPS6KA5, RUNX2, RUNX3, S100A8, S100A9, SAMSN1, SERPINA1, SIPA1L1, SMPDL3A, SNX18, SOCS1, SOCS3, SOD2, STAT5A, SYCP2, SYTL4, TCF7L1, TESPA1, TLR8, TRPM4, TRPV4, TSC22D3, UBE2D1, WAS, WNT5A, ZC3H12A, ZFP36
Column: ppat.1005705.s002.xlsx-TLRIFNG_ClueGOResults3_Function-Unnamed_9

Genes (138): ACOD1, ASAP3, BMF, C1RL, C3AR1, CASP5, CCL2, CCL5, CCL7, CCL8, CD37, CD40, CD80, CDC42EP2, CDC42EP4, CDKN1C, CEBPE, CEMIP, CFB, CFH, CHN1, CISH, CLEC4E, CLEC6A, CMPK2, CNR2, CREBRF, CXCL1, CXCL2, DENND3, DENND4A, EBI3, EDN1, EDNRB, EPB41L3, EPS8L1, FCER1G, FES, FEZ1, FGD3, FGF13, FLT3LG, GBP1, GBP3, GIMAP5, GLI3, HCK, HGF, HLA-E, HLA-F, HLA-G, ICAM1, IFIH1, IL12A, IL12RB1, IL15, IL23A, IL27, IL2RA, IRF1, IRF4, IRF7, ITGAL, JAK3, KCNMB3, KLF2, KLF4, KLF5, LILRB2, LRRK2, LTA, MAGI3, MCOLN2, MSRB2, MYO1A, NAIP, NCF1, NEDD4, NFE2L2, NFKBIA, NKX3-1, NLRP3, NOD2, NOTCH1, NPFF, P2RX4, PANX1, PDGFRA, PIK3CD, PREX1, PRKCE, PRLR, PSRC1, PTGER4, PTGS2, PTK2B, PTK6, PTPN2, PTPRK, RALGDS, RAPGEF2, RELA, RGS14, RGS3, RHEBL1, RIPK2, RIPK3, RPS6KA5, RUNX2, S100A10, S100A8, S100A9, SAV1, SBNO2, SCARF1, SCN1B, SELPLG, SEMA4D, SLC7A2, SOCS1, SOCS3, SOD2, STAT3, STAT5A, STMN3, SYTL3, TCF7L1, TESMIN, TFAP2A, TLR8, TMOD2, TRIM25, TYMP, UBE2D1, WAS, WNT5A, ZC3H12A, ZFP36
Column: ppat.1005705.s002.xlsx-TLRIFNG_ClueGOResults3_Function-Unnamed_10

Genes (130): ACOD1, C3AR1, CASP1, CCL13, CCL5, CCL7, CCL8, CD14, CD40, CD80, CDC42EP2, CDK6, CDKN2D, CEMIP, CFH, CHN1, CLEC4E, CLEC6A, CMPK2, CNR2, CREBRF, CXCL1, CXCL16, CXCL3, DENND3, DENND4A, DENND5A, DIRAS2, DUSP10, EDN1, ENPP4, EPB41L5, ERRFI1, FCER1G, FCGR3A, FGD3, FGF13, FLT3LG, GBP3, GBP5, GIMAP5, GLI3, GLUL, HCK, HLA-F, HLA-G, ICAM1, IFIH1, IL12A, IL12RB1, IL13RA1, IL15, IL15RA, IL23A, IL27, IL7, IRF1, IRF4, IRF6, ITGAL, JAK3, JDP2, KCNE5, KLF4, LMCD1, LRRK2, LTA, MEFV, MUC1, NEDD4, NFKBIA, NKX3-1, NLRP3, NOD2, NOTCH1, NOTCH2, NPFF, P2RX4, PAG1, PANX1, PDE4B, PDGFRA, PIK3CD, PIK3IP1, PLEKHG6, PLSCR1, PMAIP1, PREX1, PRKCE, PSRC1, PTGER4, PTGS2, PTK2B, PTK6, PTPN2, PTPRK, RAB27A, RAPGEF2, RASGRP2, RCAN2, RELA, RGS3, RIPK2, RIPK3, RPS6KA5, RUNX2, RUNX3, S100A10, S100A12, S100A8, S100A9, SAA1, SAV1, SCN1B, SEMA4D, SOCS1, SOD2, STAT5A, SYCP2, TANC1, TCF7L1, TESPA1, TFAP2A, TLR8, TMOD2, TRPM4, TSC22D3, TXN, UBE2D1, WNT5A
Column: ppat.1005705.s002.xlsx-TLRIFNG_ClueGOResults3_Function-Unnamed_11

Genes (121): CASP1, CCL2, CCL5, CD37, CD40, CD80, CDC42EP2, CDK6, CDKN2D, CEBPE, CEMIP, CETP, CHN1, CLEC6A, CNR2, CXCL1, CXCL16, CXCL2, CXCL6, DDX43, DENND3, DENND4A, DENND5A, DLL1, DOCK4, DUSP10, EBI3, EDN1, EDNRB, FCER1G, FES, FGD3, FLT3LG, GAB2, GADD45B, GBP1, GIMAP5, GLI3, HCAR2, HCK, HLA-G, ICAM1, IFIH1, IL12A, IL12RB1, IL15, IL15RA, IL23A, IL27, IL2RA, IRF4, IRF7, ITK, JAK3, KLF2, KLF4, KLF5, LILRB2, LTA, MAGI3, MCC, MEFV, MUC1, NCF1, NKX3-1, NLRP3, NOD2, NOTCH1, NOTCH2, P2RX4, P2RY2, PANX1, PARD3, PDCD1LG2, PDE4B, PDGFRA, PIK3CD, PIM1, PLD1, PLEKHG2, PMAIP1, PREX1, PRKCE, PTGER3, PTGER4, PTGES, PTGS2, PTK2B, PTPN2, PTPRK, PTPRU, RAB27A, RAPGEF2, RASAL3, RELA, RGS14, RINL, RIPK2, RIPK3, RPS6KA5, S100A10, S100A12, S100A8, S100A9, SAV1, SCARF1, SEMA4D, SNX10, SOCS1, SOCS3, SOD2, STAT5A, TESPA1, THEMIS2, TRIB3, TRIM25, TRPV4, UBE2D1, WAS, WNT5A, ZC3H12A
Column: ppat.1005705.s002.xlsx-TLRIFNG_ClueGOResults3_Function-Unnamed_12

Genes (120): ACOD1, CAV2, CCL5, CD40, CD80, CDC42EP4, CDKN1C, CEMIP, CFB, CHN1, CITED4, CREBRF, CTSL, CXCL1, CXCL16, CXCL2, CXCL3, DACH1, DENND3, DENND4A, DENND5A, DOCK4, DUSP10, EBI3, EDN1, EDNRB, EPS8L1, ERRFI1, FCER1G, FGD3, FGF13, GBP5, GGT5, GIMAP5, GLI3, GLUL, HCAR2, HGF, HLA-E, HLA-G, ICAM1, IFIH1, IL12A, IL12RB1, IL13RA1, IL15, IL23A, IL27, IL2RA, IL7, IRF1, IRF7, ITGAL, JAK3, KLF2, KLF4, KLF5, LAMA4, LRRK2, NBN, NCF4, NFE2L2, NKX3-1, NLRP3, NOD2, NOTCH1, NOTCH2, NR6A1, P2RX4, P2RY2, PAG1, PDE4B, PDGFRA, PLA2G4C, PMAIP1, PREX1, PRKCE, PRLR, PSRC1, PTAFR, PTGER4, PTGES, PTGS2, PTK2B, PTPN2, PTPRK, PTPRU, RAB27A, RAPGEF2, RASAL3, RELA, RGS14, RIPK2, RIPK3, RPS6KA5, S100A12, S100A8, S100A9, SAA1, SAMSN1, SCARF1, SCN1B, SECTM1, SOCS3, SOD2, STAT3, STAT5A, SYCP2, SYTL4, TFAP2A, THEMIS2, TLR8, TRIB3, TRIM25, TRPM4, TRPV4, TSHZ3, UBE2D1, WAS, WNT5A
Column: ppat.1005705.s002.xlsx-TLRIFNG_ClueGOResults3_Function-Unnamed_13

Genes (108): ACOD1, CCL2, CCL7, CDC42EP2, CDK6, CDKN1C, CFH, CHN1, CMPK2, CXCL16, CXCL3, CXCL6, DACH1, DENND4A, DENND5A, DIRAS2, DLL1, DOCK4, DUSP10, EDN1, EDNRB, EPB41L5, EPS8L1, ERRFI1, FCER1G, FES, FGF13, GADD45B, GCH1, GIMAP5, GLI3, GRIK1, HCK, HGF, HLA-F, ICAM1, IGFBP4, IL10RA, IL12A, IL12RB1, IL15, IL15RA, IL23A, IL27, IL2RA, IL7, IRF1, IRF4, JAK3, KLF2, LILRB2, LITAF, LRRK2, LTA, MAFB, MEFV, NEDD4, NKX3-1, NLRP3, NOD2, NOTCH1, PANX1, PARD3, PDCD1LG2, PDE4B, PDGFRA, PIK3CD, PIM1, PLAT, PPP3CC, PREX1, PRKCE, PTGER4, PTGS2, PTK2B, PTK6, PTPN2, PTPRU, RALGDS, RASAL3, RELA, RGS3, RHEBL1, RIPK2, RIPK3, RNF19B, RPS6KA5, RRAS, RUNX2, S100A10, S100A12, S100A8, S100A9, SAA1, SCN1B, SMAP2, SOD2, STAT3, STAT5A, TLR8, TRAF1, TRIB3, TRPV4, TSC22D3, WAS, WNT5A, ZC3H12A, ZFP36
Column: ppat.1005705.s002.xlsx-TLRIFNG_ClueGOResults3_Function-Unnamed_14

Genes (96): CCL5, CCL8, CDKN2D, CEBPE, CHN1, CLEC6A, CNR2, CXCL2, CXCL6, DACH1, DENND3, DENND5A, DIRAS2, DOCK4, DRC4, DUSP10, EDN1, EDNRB, ENPP2, EPS8L1, ERRFI1, FES, FGD3, FGF13, FLT3LG, GCH1, GIMAP5, GLI3, HCAR2, HCK, HGF, HLA-G, ICAM1, IL12RB1, IL15, IL23A, IL2RA, IL7, IRF1, IRF4, IRF7, ITK, JAK3, LILRB2, LITAF, LTA, MAFB, MAGI3, MYLIP, NFKBIA, NOTCH1, NPFF, PANX1, PDCD1LG2, PDE4B, PDGFRA, PIK3CD, PIK3IP1, PLA2G4C, PMAIP1, PPP1R16B, PREX1, PRKCE, PSRC1, PTGER3, PTGER4, PTGS2, PTK2B, PTK6, PTPRU, RAPGEF2, RELA, RGS14, RHOU, RIPK2, RIPK3, RNF19B, RPS6KA5, RRAS, S100A12, S100A8, S100A9, SAA1, SEMA4D, SOCS1, SOD2, STAT3, STAT5A, TCF7L1, TESPA1, TNFAIP2, TRIM25, TRPV4, WAS, WNT5A, ZFP36
Column: ppat.1005705.s002.xlsx-TLRIFNG_ClueGOResults3_Function-Unnamed_15

Genes (97): CCL7, CD14, CDK6, CEMIP, CHN1, CLEC6A, CREBRF, CXCL3, DENND4A, DIRAS2, DNAAF1, DOCK4, DUSP10, EDN1, EDNRB, ENPP2, EPB41L5, EPS8L1, ERRFI1, FCER1G, FGD3, FGF13, FLT3LG, GAB2, GCH1, GLI3, HCK, HGF, HLA-E, HLA-G, ICAM1, IFT57, IGFBP4, IL12A, IL13RA1, IL15, IL15RA, IL23A, IL27, IL2RA, IL7, IRF1, IRF4, IRF6, IRF7, ITGAL, ITK, JAK3, KL, LITAF, NCF1, NFKBIA, NKX3-1, NLRP3, NOD2, P2RX4, PIK3CD, PLD1, PREX1, PRKCE, PSRC1, PTAFR, PTGER4, PTK2B, PTPN2, PTPRK, RAB27A, RAPGEF2, RELA, RGS16, RIPK2, RIPK3, RNF19B, RPS6KA5, RUNX3, S100A10, S100A12, S100A8, S100A9, SAA1, SAMSN1, SCN1B, SEMA4D, SERPINB9, SIPA1L1, SOCS3, STAT3, STMN3, SYTL4, TEAD4, TLR8, TRAF1, TRIM25, TRPM4, TRPV4, WAS, WNT5A
Column: ppat.1005705.s002.xlsx-TLRIFNG_ClueGOResults3_Function-Unnamed_16

Genes (93): CD14, CD40, CEMIP, CLEC6A, CMPK2, CTSL, CXCL1, CXCL6, DENND5A, DIRAS2, DLL1, DOCK4, EDN1, EDNRB, EPB41L5, EPS8L1, ERRFI1, FCER1G, FGD3, FGF13, FLT3LG, GAB2, GIMAP5, GLUL, HCK, HLA-F, HLA-G, ICAM1, IFIH1, IL10RA, IL12A, IL12RB1, IL15, IL23A, IL27, IL2RA, IL7, IRF1, IRF4, IRF7, ITGAL, ITK, JAK3, KLF5, LILRB2, LITAF, LRRK2, MUC1, NAIP, NAMPT, NLRP3, NOD2, NOTCH2, NPFF, P2RY2, PIK3CD, PIM1, PLSCR1, PMAIP1, PREX1, PTGER4, PTGS2, PTK2B, PTPN2, PTPRU, RAPGEF2, RGS3, RIPK2, RIPK3, RPS6KA5, RUNX3, S100A1, S100A12, S100A8, S100A9, SAA1, SAA2, SCARF1, SECTM1, SEMA4D, SERPINA1, SERPINB9, SOCS1, STAT5A, SYTL4, TCF7L1, TFAP2A, TLR8, TRIM25, UBE2D1, WAS, WNT5A, ZC3H12A
Column: ppat.1005705.s002.xlsx-TLRIFNG_ClueGOResults3_Function-Unnamed_17

Genes (93): ACOD1, CD40, CFB, CNR2, CXCL1, CXCL16, DENND3, DIRAS2, DLL1, DOCK4, DPYS, DUSP10, EDN1, EDNRB, ENPP2, ENPP4, EPB41L5, EPS8L1, ERRFI1, FES, FGD3, GAB2, GCH1, GCSAM, GIMAP5, GLI3, GRIK1, HCK, HLA-G, ICAM1, IL10RA, IL12A, IL12RB1, IL13RA1, IL15, IL15RA, IL23A, IL27, IL2RA, IL7, IRF4, IRF7, ITGAL, JAK3, LILRB2, LRRK2, LTA, MAGI3, NEDD4, NFE2L2, NFKBIA, NOD2, NOTCH2, NPFF, P2RX4, PANX1, PDCD1LG2, PDE4B, PDGFRA, PREX1, PRKCE, PSRC1, PTAFR, PTK2B, PTK6, PTPN2, RELA, RINL, RIPK2, RIPK3, RND1, RPS6KA5, S100A10, S100A12, S100A8, S100A9, SAA1, SAV1, SCN1B, SERPINA1, SOCS3, SOD2, STAT3, STMN3, TESPA1, TLR8, TRAF1, TRIB3, TRPM2, TRPV4, TSC22D3, UBE2D1, WNT5A
Column: ppat.1005705.s002.xlsx-TLRIFNG_ClueGOResults3_Function-Unnamed_18

Genes (83): CD80, CFH, CXCL16, CXCL2, DENND4A, DOCK4, EDN1, ENPP4, EPB41L5, EPS8L1, ERRFI1, FCER1G, FCRLB, FGD3, FGF13, GABBR1, GCH1, GLI3, HCAR2, HCK, HGF, HLA-E, HLA-G, HNMT, IL10RA, IL12A, IL12RB1, IL15, IL15RA, IL23A, IL2RA, IL7, IRF1, IRF6, ITK, JAK3, KLF4, LILRB2, LTA, MEFV, NEDD4, NFKBIA, NKX3-1, NLRP3, NOD2, NOTCH1, P2RX4, PDCD1LG2, PDE4B, PDGFRA, PLEKHG2, PLSCR1, PREX1, PRKCE, PTAFR, PTGER4, PTGS2, PTK2B, PTPN2, PTPRU, RAPGEF2, RELA, RIPK2, RIPK3, S100A10, S100A12, S100A8, S100A9, SAA1, SECTM1, SEMA4D, SERPINA1, SIPA1L1, SLAMF7, SNX10, STAT3, TFAP2A, TRIB3, TRIM25, TRPM4, TXN, UBE2D1, WNT5A
Column: ppat.1005705.s002.xlsx-TLRIFNG_ClueGOResults3_Function-Unnamed_19

Paper: PMC4927120 (part 1 of 2)
